Paper: PMC7131892 (part 110 of 222)
Gene lists read by software from the paper's tables and supplementary files (Rummagene). Names were converted to human gene symbols, whatever the organism studied; row order is not kept.

Column: NIHMS1554664-supplement-Sup_DataSet_4.xlsx-GO_SCZ_AB-Unnamed_60
Genes (113): ABCG8, ABI1, ADAM17, AHI1, ANKZF1, ARMC7, ATP6V1C2, AXIN2, BAZ2A, BZW2, C1QBP, CA7, CACNG2, CAPN7, CCDC88B, CCN1, CCT2, CD1E, COG7, CSF2, CSRP3, CYLD, DBN1, DEDD2, DPYD, EEF1G, EIF4A3, GABRA4, GALNT1, GATA3, GGT5, GOLIM4, GOT2, GPI, GRB2, GRM2, HAND2, HCN4, HDAC3, HMGN3, HPS4, HSPA9, HTR1A, IGF2BP1, IL5, KIF14, KIF1C, LAMP3, LDHD, LDLRAD4, LEF1, LHCGR, LHFPL5, MAN2A2, MAP4K1, MAPK7, MOGAT3, MUL1, MYO10, MYO5A, NAGLU, NCAPG2, NEFH, NLK, NMT1, NSF, NUMA1, OPTN, ORMDL1, PAEP, PALLD, PCDHA4, PCDHB12, PDE4D, PHLDA3, PIGN, PLK1, POU3F1, PPARGC1A, PPT1, PSMB7, PTPRA, RACGAP1, RANGRF, RBPMS, RITA1, RMDN2, RPS6KA5, RUNX2, SAG, SCN1A, SEC13, SELENOS, SERPINA12, SGK3, SLC31A1, SLC39A12, SLC6A1, SORT1, SRC, SURF4, TBC1D13, TBC1D19, TBX21, TCF20, TGFB2, TGFBR1, THOC5, TMEM59, USP18, WASF1, WRNIP1, ZC3H12A

Column: NIHMS1554664-supplement-Sup_DataSet_4.xlsx-GO_SCZ_AB-Unnamed_61
Genes (111): ACLY, ACTC1, ACTR2, ADCY1, AIPL1, AJUBA, AKAP5, AKR1C3, ALMS1, ARFGEF2, ARHGEF10L, ARRB1, ATP13A2, AURKA, BECN1, BMP4, CCN2, CD3G, CEP44, CHEK1, CITED2, CLN6, COMT, CSNK1A1, CTNND2, DCLK2, DLL1, DOCK8, DUS2, DUSP26, DYNC1I1, EDEM3, EFTUD2, EGFR, ELMOD1, EP300, EYA1, FCHSD2, FOXN4, FOXO3, GABRG2, GALNT2, GGT1, GJA1, GNB1, GOLT1A, GRM5, HMBS, HTR1F, IDH1, IL6, IRF7, KAT2B, KCNV1, KIF1A, KIF5C, KIT, LEFTY2, LSM6, MAPRE3, MGME1, MUC4, NCAPD3, NF1, NHERF1, NIBAN2, NRCAM, P2RX3, PARP2, PATL1, PCDHA2, PDHX, PDPK1, PDZRN3, PIP4K2C, PRDM12, PRKCD, PRKD2, PRM2, PSAP, PSEN2, PSMA6, RAB11FIP2, RAG2, RARB, RBFOX2, REEP2, RIGI, RPS13, SCYL2, SEC11A, SERPINH1, SGSM3, SIPA1L1, SLC10A4, SLC26A5, SLC8A3, SNRNP200, SP3, STX18, SYK, SZT2, TMCO6, TMX3, TSG101, TTPA, USF2, USP29, YKT6, ZAP70, ZEB2

Column: NIHMS1554664-supplement-Sup_DataSet_4.xlsx-GO_SCZ_AB-Unnamed_62
Genes (113): ACADSB, ACOX2, AFG3L2, AMER3, ARF6, ARHGEF2, ASAP1, ATE1, ATG14, ATP6V0E2, BAG2, BCL2, BCL6, BTRC, CACNA1B, CAPRIN2, CASP9, CCT7, CDH2, CDYL, CHRNA10, CPNE3, DAB2IP, DAPK3, DGKI, DHX15, DLX1, DNMBP, DPCD, DPYSL3, DQX1, EFEMP1, EXOSC7, FABP2, FCER1G, FEZ1, FLRT3, FNTB, FOS, FOXO3, FUT1, FUT5, FXN, GABARAP, GALNT13, GATA3, GBF1, HAUS8, HELB, HPS5, HSP90AB1, HSP90B1, HSPD1, HTR1D, IFNA10, IFT20, INSM1, IRS2, MAN1A2, MAPKAPK5, MCCC2, MINK1, MPPE1, MYBPH, MYH9, NAGA, NCOA2, NEUROD4, NFKBIA, NKX2-2, NLGN1, NTRK1, P2RX3, PACSIN3, PCDHA1, PDCD10, PIAS2, PKDREJ, PLA2G3, PLCB3, PPM1B, PPP1R1A, PPP3CA, PRMT5, PTK2, RAB22A, RAP1GAP, SCN8A, SDC3, SEMA6A, SEPTIN12, SFRP1, SHANK1, SLU7, SMARCC2, SORL1, SOX9, ST6GALNAC5, STOML2, STRC, TAF8, TCIRG1, TCP11, TFPI2, TNNC1, TNNI3, TOLLIP, TOR1A, TRAPPC1, TRIM9, TYK2, UBE2Q1, ZMYND8

Column: NIHMS1554664-supplement-Sup_DataSet_4.xlsx-GO_SCZ_AB-Unnamed_63
Genes (111): ABCB9, ABRAXAS2, ABTB2, ACTN4, ACTR10, ACTR1B, ANO1, AP2M1, ARHGAP21, B4GALT2, BBS2, BCL2, BRAF, CACNA1A, CBL, CBLB, CCL21, CD40, CHRNA4, CHTF18, CNIH1, CRH, CTBP2, CTDSPL2, CTSL, CTSS, CYP2D6, CYTH1, DCPS, DDX46, DIXDC1, DPYSL2, DUS1L, DYNC1LI2, EGFR, ENAH, ENG, ENKUR, ENO2, FRMD4B, GAL3ST3, GAPDH, GLIS2, GNAZ, GOLT1A, HSD17B4, ING1, ISG15, ITSN1, KAT2A, KIF5B, LRRC4, LTBP4, MAP7D1, MED1, MESP1, MYH11, MYO5A, NAT8, NEU4, NLGN2, NOX4, NPRL2, NRP1, OGA, PCDHA13, PDPK1, PDPN, PHOX2B, PIK3CG, POMGNT2, PPIB, PPP1CC, PRKCB, PROP1, PRPF18, PSMB6, PSMD3, PTAFR, PTPN23, RAB6B, RFWD3, SAG, SDHD, SFRP2, SHANK2, SIN3A, SLC39A12, SMAD1, SMPDL3B, SNCA, SNW1, SNX18, STK16, STK3, STX16, STX7, TCF12, TH, TNKS, TNRC6B, TP73, TUBGCP4, UBAP2, USP33, VDR, WDFY2, WDR35, WNT1, WNT5A, ZCCHC14

Column: NIHMS1554664-supplement-Sup_DataSet_4.xlsx-GO_SCZ_AB-Unnamed_64
Genes (111): ACTG2, AKAP9, APC2, ARPC1A, ARRB1, AURKA, BEND6, BICD1, BMP7, C1QTNF2, CACNA1C, CCNK, CD2BP2, CD3D, CDC20, CDCA8, CHD1, CNNM2, CRB2, DLG4, DUSP19, DYRK2, EEF2K, EFNA2, ELMO1, ELMOD3, ENTR1, EP300, EPHA4, ETFDH, FGFR1, G3BP1, GIT1, GOLGA8A, GPR68, GREM1, GRIA1, GRIK1, GUCY2D, GYG1, HES5, HEXA, HIP1R, IFNA2, IL7, INO80, JDP2, KCNA10, KLHL20, LIN7A, MAN1C1, MAPK7, MAPKAPK3, MAPT, MET, MYO18B, MYO1H, NAGA, NAT9, NCBP2, NHERF1, NLGN1, NRBP1, OR56A1, PCDHGC3, PDGFD, PDIA3, PIWIL1, PLCB1, PPM1B, PPT1, PRDM12, PSEN1, PSMA5, PSMD11, PTPN6, RAB6A, RACGAP1, RBL1, RGS14, RNF112, RPS12, RPS13, SCAMP2, SELPLG, SLC26A7, SLC9C1, SMAD2, SMO, SNCA, SPHK1, SPRY2, STAT5A, STIM1, SUCLA2, SUPV3L1, SYNJ1, TBL1XR1, TECRL, TESK1, TGFB2, TLN1, TP53, TPI1, UGT3A1, USP30, VAV1, VTI1B, XBP1, ZCCHC2, ZMYND8

Column: NIHMS1554664-supplement-Sup_DataSet_4.xlsx-GO_SCZ_AB-Unnamed_65
Genes (109): ACAD11, ADRA2A, ADTRP, AMER3, ANAPC7, ANXA2, APC2, ATAD1, ATP2B2, B3GALT6, BAAT, BABAM2, BCL10, C2CD3, CACNB3, CAMK1, CAMKK2, CASQ1, CCNB1, CDK5, CDK5R1, CDKN1B, CENPF, CHMP2A, CKAP5, COMT, CPAP, CPT1A, CSGALNACT1, CTSB, CTSS, DHDDS, DHX37, DMXL1, DNAJA3, DNAJC10, DNAJC27, E2F8, EFNA4, EID2, EIF2B2, EIF4G1, ELL3, ENO2, ESPL1, FBXL2, FGF23, GAK, GNB1, HCK, HIF1A, HSP90AA1, HSP90B1, IFNA1, INPP5D, IRAK3, KALRN, MAP7, MBP, MCAT, MEF2C, MTHFR, NETO2, NEU4, NOTCH1, NT5DC3, ODF2, OTUD4, P2RX6, PANK2, PCDHGC5, PDE6A, PIK3CD, PITPNB, PKDREJ, POR, PPA2, PPAT, PPIC, PPP1CA, PRKAA1, PRPF40B, PTK7, RAB3GAP1, RBBP8, RPL24, SEC23A, SERPINE1, SF3B5, SLC9D1, SMURF2, SNX27, SNX6, SPTBN1, ST8SIA2, STAT6, SYNE1, SYNJ1, TADA1, TAF5, TBC1D19, TBX19, TGFB1I1, TIMP4, TNFRSF10A, TPX2, TRIM8, WHAMM, ZFPM1

Column: NIHMS1554664-supplement-Sup_DataSet_4.xlsx-GO_SCZ_AB-Unnamed_66
Genes (109): ACAD9, ACIN1, ADAP2, ADCYAP1R1, ALDH3B2, ANO1, ARHGAP27, ARNT, ATP8A2, BRSK1, CABP2, CAPZA1, CDH5, CHEK1, CNOT7, CNTRL, CRTAP, CTSZ, DDX4, DECR2, DIAPH1, DLG4, DLL4, DNAH3, DOCK8, DRD3, DYNC1LI2, EFNA4-EFNA3, EIF4G1, ELMOD1, ENDOG, ERBIN, EYA4, F2, FCGR2A, FKBP1B, FTO, FUT2, GABRR2, GPM6A, HCN3, HEXA, HOMER2, HSF4, IDH1, IDNK, INPPL1, ITGAV, KEL, KHDRBS2, KIF15, KIT, KLC4, LRP2, LRP4, LSM3, MAK, MAP3K20, MAPK1, MAVS, MKKS, MUC5B, MYBPC3, MYO10, MYO1D, NME5, NRGN, ODAD2, OR5T1, OSTM1, PCDHGC4, PDCD4, PDHX, PHACTR4, PIK3CD, PLCL1, PLK1, PNPLA3, POPDC1, PPP3CA, PRNP, PSMA8, PTEN, RANBP2, RBM4B, RGS14, RPAIN, SLC26A9, SMAD7, SMO, SMPD1, SOS1, SPPL3, SPTBN1, SRSF7, STAG1, SULT6B1, SYNE1, TGFB1, TGIF1, TNRC18, UGCG, ULK1, USP15, USP33, USP46, VPS53, WHRN, ZFAND2B

Column: NIHMS1554664-supplement-Sup_DataSet_4.xlsx-GO_SCZ_AB-Unnamed_67
Genes (110): A4GNT, ADGRB3, AKAP13, AKT1, AQP11, ARAP1, ARF6, ARHGEF2, ARL13B, ATP5MC1, B2M, BCL2, BIRC2, BMP3, CALB1, CCDC66, CCDC88A, CHD1, CHRNB2, CNIH2, CTCF, D2HGDH, DHRS2, EGF, ERRFI1, FGD2, FGF20, FHOD3, FOXO1, FZD10, GANC, GATA3, GATAD2B, GBGT1, GHRL, GOLPH3, GPAM, GPR63, GUCY2D, HASPIN, HOXD9, HSP90AB1, IRF9, ISG20, ITGA1, ITPR1, JUN, KIF12, KIF1A, LIN9, LOXHD1, LRP2, LYN, MAPK15, MAPKAPK5, MARK1, MTCL2, MTOR, MYO10, NAA40, NCSTN, NEK6, OLA1, OR56A4, PARK7, PARP2, PCDHAC2, PCSK9, PDE1C, PDE6B, PFKFB4, PLCD1, PPCDC, PPID, PPIH, PPP2R1A, PRKAR2A, PSMD14, PSMG3, QKI, RAB13, RASGRP1, RBM4, REEP2, RER1, RGCC, RUVBL2, SCN1A, SEC23B, SEPTIN2, SERINC3, SEZ6L, SHANK2, SLC25A17, SMARCD3, SNAP25, SOBP, SSH2, TBC1D20, TEK, TNS4, TPP1, TRIM46, TRPM7, TTBK2, TUBB2A, UBE2K, UBQLN4, USP37, VEGFA

Column: NIHMS1554664-supplement-Sup_DataSet_4.xlsx-GO_SCZ_AB-Unnamed_68
Genes (110): ACKR3, ACOD1, AFDN, AIFM3, AMY1A, AP1G1, APBB1, ATP6V0D1, B4GALT6, BCL6, BMP6, CACNA1C, CAMK1D, CAPRIN1, CARM1, CBLB, CCNT2, CDK5R1, CHMP4B, CLASP2, CNN3, COPG1, CRYM, CTNNA3, DCTN3, DRD1, ENY2, F11R, FES, FOXA1, FOXO1, GABRG2, GCN1, GNAT2, GPHRB, GRIN2B, GSK3A, GSTZ1, GXYLT1, HSPA2, IFNA7, INPPL1, INVS, KCNAB1, LIN7B, LPO, LRWD1, MAP3K1, MPRIP, MTCL1, NAA25, NFKBIA, NR1D2, NRP1, NSG1, OLIG2, OPRD1, PAPSS1, PARD3, PARK7, PCDHAC1, PDE4DIP, PDE6A, PDGFRA, PEMT, PIK3C2B, PIK3R1, POLN, PPP2R5C, PPP3CA, PRP4K, PSMD9, PTK2B, PTK7, PURA, PVALB, RAB11FIP2, RAB39A, RAPGEF3, RBM15, RELA, RNF13, RPRD1A, RPS15, SELP, SESTD1, SHANK2, SIPA1L2, SMN1, SMTNL1, SNCA, SOSTDC1, SP1, SP3, STX5, TADA1, TBCA, TBX6, TDRD9, TPH1, TTK, TTN, TUBB2B, UMPS, USP44, USP8, VPS4A, WIPF1, WWC1, ZFAND2B

Column: NIHMS1554664-supplement-Sup_DataSet_4.xlsx-GO_SCZ_AB-Unnamed_69
Genes (106): ACKR2, AMY2A, ANK2, ANO3, ANTXR1, APOA2, APOB, ASIP, ATP8A2, ATR, AVP, CA8, CAV1, CAV3, CCDC136, CCT4, CDO1, CEP89, CLIC5, CLK4, CLN3, COPS7A, CSNK1G2, DCTN5, DNAI2, DOCK10, EGR1, ELAVL4, EXT2, FLI1, GDF6, GPX4, GRIN1, GSK3B, HAUS2, HFM1, HMGB1, HRAS, IFNA14, IK, ILK, ITCH, KCNA2, KCNAB3, KIF3A, KLC4, KRAS, LIFR, LPCAT3, MAGI2, MAP3K10, MED28, MFGE8, MMP9, MYBPH, MYO3A, NEURL1, NMT2, NUDT7, OPRD1, OR13F1, PAK1, PCDHA11, PDCD6IP, PHKG2, PIKFYVE, PLEK, PMM1, POC1A, POGLUT1, PPIH, PPP2R2A, PRDM16, PRKAG3, PRKD1, PRKN, PRPF8, PSMB4, PSMB6, PTPRF, PTPRS, PXN, RAB3GAP2, RIMS1, RPA1, RXYLT1, SDC2, SKA2, SLC5A10, SLC9A4, SMG7, STX1B, SUPV3L1, SYT11, TANK, TBK1, TBX3, TGFA, TIRAP, TRADD, TRIM24, TRIP4, TWF2, TXNRD2, UBXN1, WNT5A

Column: NIHMS1554664-supplement-Sup_DataSet_4.xlsx-GO_SCZ_AB-Unnamed_70
Genes (105): AMPD2, ANK2, AQP5, ARAP3, ATOH7, ATP2B2, BCL9L, BRD1, CACNA1B, CASP2, CBARP, CDYL, CFAP53, CHEK2, CLK4, CRK, CTTNBP2NL, DBNL, DDX23, DHX57, DOCK7, DPYD, EIF4A2, EN1, EPHA2, ERBB4, EREG, FAAP20, FUT4, GJA10, GNB2, GRIN2D, GRM8, GUSB, HES1, HEY2, HMGCS1, HSP90AA1, IFNA13, ITK, ITPR1, JPH3, KAT6A, KAT8, KIF13A, KIF18B, KIF3A, LARGE1, LATS1, LRPAP1, MAGI2, MAPK3, MGAT5, MPC2, MS4A2, MYO18B, NCOR2, NECTIN2, NES, NFKBIB, NLGN1, NODAL, NPRL2, NRBP2, NUMB, OPRD1, PCDHA10, PDE6B, PDIA3, PEBP1, PFKM, PLXNA1, POU4F1, PTEN, PTK2B, PTPN2, RAD51C, RANBP3L, RORC, RPL22, RPN2, RTN3, SEH1L, SEPTIN7, SHCBP1, SKOR1, SLC18A3, SLC26A11, SLC30A1, SPACA3, SPARC, SRPK1, SRSF11, TEK, TERF2, TGFBR2, TOP3A, TP53INP2, TRIB3, TUBGCP4, UBR1, USP20, USP5, VAPA, ZAP70

Column: NIHMS1554664-supplement-Sup_DataSet_4.xlsx-GO_SCZ_AB-Unnamed_71
Genes (105): ABRAXAS1, ACADSB, ACOT8, ACVR2B, AGT, AKT3, ANKFY1, APC2, ARB2A, ARHGEF2, ARRB2, ASAP1, ATP5PB, B4GALNT1, BACH1, C1QBP, CA2, CCNK, CD19, CDC7, CEP295, CHSY1, CLTA, CPNE3, CRB1, CTSV, DAB2IP, DCSTAMP, DDX19B, DUSP10, EEA1, ENSA, ERC1, F2, FCGR1A, FKBP2, FRMD4B, GAP43, GNAT2, GRIA1, GSK3A, GSTO1, IFNA17, IPO13, KAT2B, KCNS3, KIF23, KIF24, KLHL17, LSM1, MIER1, MYBPC3, MYO1E, MYOT, NAA11, NCAPH, NEUROD1, NRXN1, NSG2, NUMB, PALM, PCDHA12, PCNA, PDGFRB, PFKFB2, PIGZ, PRKCI, PRKD1, PRRT2, PSMD6, PTPRT, RAD50, RANBP2, RELA, RELB, REST, RILP, RNF17, SATB1, SEPTIN1, SERBP1, SERPINA5, SERPINE1, SERPINE2, SETD6, SKI, SLC26A1, SLC26A7, SLC9A9, SMAD2, SNX3, STAT5A, SULF2, SYT6, TBX3, TNR, TOLLIP, TRIM33, TTLL7, UBQLN4, UCHL5, UCN, UGT2B4, UTS2R, VTI1B

Column: NIHMS1554664-supplement-Sup_DataSet_4.xlsx-GO_SCZ_AB-Unnamed_72
Genes (105): ABITRAM, ACTR3, ACTR8, AJAP1, AKAP10, ALG2, AMPD1, ANO3, ASXL2, ATG16L1, ATP6V0A2, B3GNT7, CAPN11, CATSPERB, CDK5, CHEK2, CIART, CORO1A, CPSF3, CSN2, DOCK1, DRD2, DTNA, DUSP10, DZIP1, EGFR, ELMOD3, EPB41, FHOD3, FLT3LG, GATA4, GLB1, GREM2, GRK7, HAUS2, HDGFL3, HEYL, HKDC1, IFNA4, INAVA, INPP5D, KANSL3, KCNMB3, KIF15, LAMP1, LAMTOR4, LIN52, LPIN2, MAD2L1BP, MAP2K2, MAPT, MKNK2, MSX1, MYL7, NCOA1, NET1, NF1, NMT1, NPY2R, NRGN, OR2A4, PAK2, PARK7, PCDHGA12, PEX5L, PLCB1, PPP1R13L, PPWD1, PSMC2, PYCARD, RANBP1, RAPH1, RECQL4, RFC3, SART1, SBK1, SCD5, SENP1, SEPTIN7, SERPINE2, SFRP1, SH3GL1, SLC28A1, SLC39A4, SLC8A3, SMPD2, SMURF1, SOX4, SOX5, SPHK1, SPTBN2, STK11, STX12, TBC1D15, TGFBR1, TIPE3, TLR2, TMED3, TRAPPC4, TRIM54, TXNRD3, WNT5A, XPO1, YEATS2, ZDHHC5

Column: NIHMS1554664-supplement-Sup_DataSet_4.xlsx-GO_SCZ_AB-Unnamed_73
Genes (102): ACOD1, ALG5, ALOX12, ANPEP, ARAP3, ARF1, ARL3, ARRB1, ATL1, ATP2B2, ATP6V0C, B4GALT1, BMERB1, CALD1, CCS, CENPA, CHRNG, COL5A2, CPNE6, CTSF, DACT3, DAG1, DAGLA, DIS3, DNAJA1, DUSP11, EIF4A1, EIF4ENIF1, ELF5, ESRRB, EXOC7, EXTL1, FBH1, FER, FHOD1, FSTL1, GAA, GAK, GEMIN4, GJA10, GLE1, GNB2, GPSM2, GRID1, HES1, HK1, HOOK1, IRS2, ITPKA, KDR, KEAP1, KIF27, LRRK2, LSM14A, MAPK1, MAPKAPK3, METTL3, MYO5A, N4BP2L2, NCS1, NIBAN2, NKX2-2, NKX2-5, NUP85, OPRD1, PAXIP1, PCDHGB6, PCYT1A, PDE4B, PITPNC1, PITPNM2, PPP1CC, QPCT, RAB3GAP1, RAD9A, RAG1, RELB, RGS8, RNF168, RPS25, SAXO2, SCN2B, SERPINE2, SFRP2, SGK1, SGK3, SH3GLB2, SLC2A2, SNCA, STX4, TEX2, TINAG, TLE5, TMEM127, TRIM54, TXNRD1, UBXN1, UNC5B, USP4, VIPR1, VPS51, ZBTB7B

Column: NIHMS1554664-supplement-Sup_DataSet_4.xlsx-GO_SCZ_AB-Unnamed_74
Genes (100): ABHD17B, ACTR1A, ACTR2, ADIRF, AGAP2, AHSG, ANXA2, ARHGAP1, ARHGAP9, ATF2, ATG16L1, ATP9B, ATRIP, BMPER, BRIP1, CACNA2D4, CALM1, CALR, CASP1, CD2AP, CD3E, CD40, CEACAM6, CHP1, CIPC, CNOT12, CNOT4, COG8, CTBP1, CTDSPL, DDO, DYRK1B, ELMO1, ELOVL3, EML2, ENTPD5, FABP1, FOXH1, GALNT14, GOLGA2, GRIN2A, GRK3, GUCA1C, HFM1, HIF1AN, HPSE, HSD17B12, IDE, ITGB1, KIF20B, KLC2, LAMTOR2, LILRB4, LSM10, MAP1A, MAP3K10, MAPK3, MPV17, MYO18A, MYO1E, MYO1G, NCBP2, NCOA5, NEFH, NEK6, NHERF4, NR1D1, NUP43, ORC3, PCDHGA5, PDCL, PHKG2, PITPNM3, PLK1, PRKAR1A, PTK2B, PYCR1, RIPK2, RPS6KB1, SERP1, SERPINE2, SGMS1, SKOR2, SLC6A1, SMPD4, SOS1, SPATA17, STK25, SYT17, TAF6L, TBC1D10C, TBX1, TGFB1, TMOD1, TRIP6, USP7, VPS36, WDR48, ZAP70, ZNF350

Column: NIHMS1554664-supplement-Sup_DataSet_4.xlsx-GO_SCZ_AB-Unnamed_75
Genes (99): ACAD11, ACVR1, ADNP, AIDA, ALG12, ANKRD36C, ARFGAP3, ARHGEF2, B4GALT4, B4GALT5, BAIAP2, BIN1, CA4, CACNA1C, CACNA1D, CAMKV, CASP5, CD2, CDK9, CDKL1, CEP120, CLN3, CPEB3, CSPG4, CYP19A1, DLGAP5, DSTYK, EMX1, ENY2, EPHA4, ERCC3, ERF, ESR1, GALK2, GLTP, GLYAT, GOLGA8B, GPHRB, GRM5, HTRA1, IFNA6, IFT172, IKBKB, IL2, INO80D, IPO11, KIF11, KIF5C, KIT, KLHDC8B, LONP2, LYAR, MESP1, MTMR2, MTOR, MYO5A, MYPN, NCEH1, NLK, NMT1, ODF2, OTX1, PANK1, PANK3, PAX5, PCDHGA7, PF4V1, PLCB3, PLCG1, PREX1, PSEN1, PSMD6, PVALB, RAB11A, RAB22A, RACK1, RORB, RPS19, RUFY1, SCP2, SF3B6, SMARCA4, SNRPE, STK16, SUMO2, TAL1, TAX1BP3, TCP1, TLCD3B, TRAF6, TRPC3, TTLL8, TXNRD2, UCN, VCP, WIPI2, ZDHHC1, ZNF365, ZP3

Column: NIHMS1554664-supplement-Sup_DataSet_4.xlsx-GO_SCZ_AB-Unnamed_76
Genes (96): ABRAXAS2, ADCY1, AHNAK, ALDOA, ANK3, APAF1, ARHGAP40, ARL3, ARRB1, ATP6V1B1, B4GALT3, BLK, BLM, BRAF, CALR, CD48, CERS5, CHRNA1, CHRNA4, CHTF8, CLN3, CRY2, CTSF, DHX57, DLAT, DLL1, DOCK3, DOCK7, DPP10, DSCC1, EPB41, EPHB2, ERRFI1, EZR, FBN1, FOXO1, FTL, GCNT7, GNG2, GNPAT, GRB2, GRIN3B, HSPA2, IFNA8, ITSN1, KCNJ11, KIF20B, KIF21A, KLF1, KNL1, LEF1, MADD, MCOLN2, MFHAS1, MICAL3, MOGAT2, MYO1C, NCK1, NEURL1, NOD2, NPPB, ODAD2, PASK, PCDHGA6, PCNP, PLA2G15, PPP1CB, PPP1CC, PRPF39, PSMC5, PSMD14, PTPRQ, RAB22A, RANGAP1, RBBP4, RELN, RGS14, SF3B1, SLC34A2, SLC39A10, SNCA, SPATA13, SPG11, STK3, TLN1, TMEM14B, TMOD3, TOR1A, TRPM4, USP8, VCP, VRK1, WFS1, YIF1B, ZDHHC12, ZNF85

Column: NIHMS1554664-supplement-Sup_DataSet_4.xlsx-GO_SCZ_AB-Unnamed_77
Genes (96): ACTR2, ADCY7, ADD1, AKAP5, AKAP6, AMH, ANK3, AP2A2, ARRB2, AUNIP, B4GALT5, BBS7, BRD7, C20orf173, CARD11, CDK6, CIB1, COPS4, CORO7, CRTC2, CSNK1E, DRD2, EEF1A2, EGF, EGR2, ELOVL4, EML6, ENTPD5, FA2H, GAS2L3, GBA1, GNA11, GRM7, GSK3B, GUCA1C, HELQ, HIF1A, IFIH1, ILK, INSR, JHY, KATNA1, KCNB1, KCNE3, KIF21A, KIF5B, KRT18, LEF1, LEPR, LMAN2, LRRK2, MACF1, MASTL, MGAT4B, MPP2, NF1, NOCT, NOD2, NTRK3, NUP62, NWD1, OXSM, PCDHGA8, PDCD6IP, PDGFRA, PHKG1, PLEKHJ1, PRODH2, PRRX1, PSD4, PSMC3, RAP1A, RBPJ, RFFL, RGS13, RPH3A, SESN2, SIX3, SLC4A5, SOX18, SP4, SPN, SRSF7, ST8SIA2, STK11, STK25, STK4, STX12, SYCP3, TJAP1, TNIK, TOR1A, WASF2, ZFYVE28, ZNF281, ZNF365

Column: NIHMS1554664-supplement-Sup_DataSet_4.xlsx-GO_SCZ_AB-Unnamed_78
Genes (94): AAK1, ABCD2, ACSBG1, ACSL1, AFG3L2, AIF1L, AKAP6, AP2A1, ARRB1, ASPSCR1, ATP5MC1, B3GALT2, BICD1, BRCA2, CABP4, CAMKMT, CASP6, CAST, CCDC3, CD247, CDIP1, CHID1, CHRNB4, CNR1, CSNK2A1, DAPK1, DHH, DLST, DNA2, DNAJB13, DOCK4, DPYSL2, EPHA7, FCER1G, FMN1, GABRA4, GAS2L3, GSTK1, HOMER1, HOXA5, KATNB1, KIF16B, LEF1, LRRK2, LTBR, MAPK15, MAPKAP1, MUC5AC, MYCL, MYO5C, MYOF, MYOG, NEUROD2, NF2, NOS3, NOTO, NPS, P2RX3, PCDHGA11, PIAS4, PLPP2, PPP1R13B, PPP3CA, RACGAP1, RAMP3, RBPMS2, REL, RNF169, SEC11C, SF3B3, SFPQ, SIPA1L2, SLC17A7, SLC45A3, SNPH, SOAT2, SRSF6, STAT3, SVIL, TAF6L, TARBP2, TFEC, TMEM115, TOPORS, TRPC3, TTLL6, TUBGCP6, TUT7, USP34, WRN, ZC3H14, ZCCHC17, ZFYVE27, ZNF236

Column: NIHMS1554664-supplement-Sup_DataSet_4.xlsx-GO_SCZ_AB-Unnamed_79
Genes (92): ALOX15, ANO1, ARC, ARHGEF7, ASAP1, ATP2A2, ATP6V0D1, BCAS2, BIRC5, CCN1, CD3G, CDK2, CHN1, CHRM1, CPNE6, CSE1L, CYLD, DAB2, DDX21, DECR1, DHH, DYNC1H1, EBF4, ECD, EGF, EHD1, EPHA4, ERBB2, EXTL2, FGD3, FOSL1, FUCA1, GATA3, GLRB, GPD1L, GREM1, GRIA1, H3-3A, IFNG, ING5, INPP5J, KCNQ4, KIFC3, KNSTRN, LEFTY1, LIME1, LYZ, MAFG, MAP1LC3B, MSH2, MTOR, MYH4, MYLK2, MYO1A, NRXN1, NUMA1, OLFM3, PARK7, PCDHGB2, PKHD1, PML, PPIA, PRKD2, PRKDC, PRPF40A, PSAP, PTPRO, PTPRQ, RAB3GAP2, RB1, RHOQ, RPL21, RPS6KA4, SAV1, SCARB2, SCN1A, SFRP5, SHTN1, SMARCAL1, ST3GAL3, STX10, SUPT7L, SYNJ1, TADA3, TDO2, TEC, TMED10, TMOD2, TOPORS, TPM1, TSPAN5, WDR20

Column: NIHMS1554664-supplement-Sup_DataSet_4.xlsx-GO_SCZ_AB-Unnamed_80
Genes (90): ARAP3, ARRB2, ASCL1, ATXN1, B3GALNT2, BBS4, BLK, BMP5, BRCA2, CACNA1A, CACTIN, CAPZA2, CD40, CDK5R1, CERS2, CTNND1, DENND1B, DHODH, DISP2, DLD, DNAAF4, ECH1, ELOVL3, ENHO, ERRFI1, FKBP1C, FMC1-LUC7L2, FUS, FZD9, GNE, GPC5, GRIA2, GRIN1, GRIN3A, GRIP1, HPS5, ING2, JPH3, KIF2B, LARP1, LYNX1, MAP2K2, MAP3K1, MCM7, MERTK, MSX1, MTUS1, MUC13, MYLK3, MYO1D, MYO5B, P2RX3, PALLD, PCDHGB4, PDK1, PFKFB2, PLEKHG2, PLPPR4, PRKN, PSMD1, PTPN14, RAB3IP, RIOK3, RPL5, SELENOS, SH3PXD2A, SHC1, SLC2A6, SLC9A8, SMC5, SOST, SRD5A3, SRSF11, SSH2, SUFU, TBC1D17, TEK, TNFRSF11A, TRAPPC12, TRPM8, TXNRD3, UCHL5, USP3, USP6, USP8, VPS37B, YEATS2, ZFP36L2, ZFYVE1, ZMPSTE24

Column: NIHMS1554664-supplement-Sup_DataSet_4.xlsx-GO_SCZ_AB-Unnamed_81
Genes (87): ABHD2, ADNP, AFG3L2, AKAP9, AKT1, AKT2, AMIGO1, ANGPT1, ANO10, AP2A1, ARPC5, ATP5F1E, BCAS3, BCAS4, CAMKMT, CAPN10, CCT8, CDC16, CDC20, CEP170, CMTM6, CSF3, DCTN1, DDX19A, DEAF1, DEGS1, DNAJC19, DNHD1, EOGT, EYA4, GABRG2, GEN1, GPAM, GRM3, HACE1, HNRNPU, HSP90AB1, IL5RA, KIF2C, KLHL9, LEP, MACF1, MAPK3, MAPT, MEAF6, MED13, NDST3, NEK1, NR0B2, NUP85, PANK1, PCDHGB7, PML, POLG, PPP2R5E, PPP6R1, PROX1, PSMD2, PTK2B, PVRIG, RAB11FIP1, RAB37, RBPJ, RCOR1, RFNG, RGR, RRAGC, SDF2L1, SESN2, SGSH, SLC26A6, SLC38A7, SLC39A5, SNAPIN, SNTB2, STK11, SZT2, TGFB1, TIPARP, TNIP2, TNNI3, TPM3, TRIM16, TRPV4, TUB, UBASH3B, ULK3

Column: NIHMS1554664-supplement-Sup_DataSet_4.xlsx-GO_SCZ_AB-Unnamed_82
Genes (88): ACSS1, ACTN4, ADRA1A, ANKRD27, ATP5IF1, C1QBP, CARD8, CHD3, CHRNA2, CHUK, COX7A1, CPEB4, CTSZ, DDX28, DHRS7B, DSP, DYM, DYNC1H1, DYNC1I1, DYNC1LI1, ESR1, ETFB, EVL, FBXO31, FMNL2, GAL3ST1, GOLGB1, GPC6, GPSM2, H2AZ1, HJV, HSPE1-MOB4, IL1A, IL1B, KANSL1, KCNIP1, KCNMA1, LAT, LIF, LIN28A, MAP2K5, MAP6, MAP6D1, MFGE8, MYH15, NAA15, NEK6, NR4A3, NRXN1, OTUD7A, PAAF1, PCDHGB1, PHKB, PHKG1, PIGK, PIGR, PNLIP, POGLUT1, PRC1, PRKACB, PRPF3, RAPGEF4, ROBO1, RPL23, SCN1A, SGCE, SH2B3, SHISA9, SLC22A17, SLC35B3, SLC6A3, SMAD4, SNX20, SRPRB, SUMF1, TARBP2, TBC1D15, TICRR, TMC2, TMEM108, TUBG1, UBASH3B, USP35, USP40, VMA12, WNT3A, ZMYND15, ZNF580

Column: NIHMS1554664-supplement-Sup_DataSet_4.xlsx-GO_SCZ_AB-Unnamed_83
Genes (85): ACAT2, ACTR10, ACVR1, ACVR2A, ADCYAP1, ARHGAP9, ARPC2, ATF4, ATP6V0A2, BRD3, CACNA1D, CASQ1, CBX5, CEP295, CHD2, CRTC1, DBI, DIAPH1, DMAC2L, EEF2K, EPHA2, FBXW7, FGF2, FXR1, GPR161, GRIN2A, GSTM2, HMGB2, HOMER2, IFI30, KCNJ9, KIF18A, KIF3B, LDLRAP1, LRRC55, MAPK15, MBD5, MED1, MGAT3, MYO5A, MYOM3, NAPA, NCK1, NFAM1, NICN1, ONECUT1, PARD6B, PARP1, PCDH15, PCDHGA3, PGM2L1, PLA2G4C, PSMC5, PTBP2, PXK, RAF1, RGMB, ROR2, SCNN1A, SGF29, SH3RF2, SHANK3, SIRPA, SIRT1, SLC9A4, SMARCD2, SNCA, SNF8, SNTB1, TBC1D5, TCN2, TEK, TGFB3, TICAM1, TINAGL1, TNFAIP3, TPGS1, TRPM8, TTBK1, TTBK2, UGCG, UNC13D, WDFY3, WDR45B, WIF1

Column: NIHMS1554664-supplement-Sup_DataSet_4.xlsx-GO_SCZ_AB-Unnamed_84
Genes (87): A4GALT, ADA2, AGRN, ATOH1, ATP4B, ATP8B2, BRD7, CACNA2D4, CASQ1, CBX2, CCT6A, CD2AP, CD302, CEP97, CLDN5, CREM, DDX23, DMRTC2, EGF, EIF2AK4, EPC1, EPO, ESRRB, ETAA1, FCER1G, FNDC5, FRRS1L, FZD3, GCDH, GHSR, GYG1, HAUS6, HTRA2, IQCF1, JAK2, KCNB1, KIF4B, KLHL42, LANCL2, LLGL1, LMTK2, LRRC26, LYN, MESP1, MKLN1, MTPN, MYO10, NUP50, OAS2, OXTR, PAM, PANK2, PCDHA3, PHF12, PPP2R2B, PRDX6, PREX1, PRKCD, PTK2B, PXDC1, RAB3A, RAD23A, RAMP3, RERE, RGR, RIPK2, RPL23, RPL29, SERPINA12, SERPINF1, SLC26A2, SLC32A1, SLC33A1, SLC9C2, SRXN1, ST8SIA6, SYTL1, TANC1, TCF15, TPBG, TTC23L, UCHL3, USP21, VPS4A, WNT9A, YIF1A, ZBTB16

Column: NIHMS1554664-supplement-Sup_DataSet_4.xlsx-GO_SCZ_AB-Unnamed_85
Genes (85): ACTA1, ARHGAP40, AURKA, BIRC6, CALB1, CCR7, CDC5L, CEP162, CHMP1B, CNIH2, CNTFR, CNTN2, COX11, CTSK, DHX36, DMRTA2, DNAJB1, DST, DYNLL2, EEA1, FES, FGF7, FLOT2, FXR2, GJA1, GJB6, GRIK5, GRIN2B, HAUS1, HNRNPK, HSP90AB1, IKBKB, KCNJ9, KIF18B, KLHL3, LPXN, MAP3K10, MEN1, MICALL2, MPDU1, NDST3, NEUROG1, NMT2, NPY2R, NRP1, NUP210L, PALLD, PCDHGA9, PLEKHA2, PON3, PPCS, PPP1R8, PRELP, PRIM2, PSMD13, SDC4, SDK1, SENP5, SGF29, SH2D3C, SLC35B2, SLC9B1, SMAD1, SMAD3, SNRPD2, SOX6, SPHK1, SPPL3, SPTBN1, SUSD5, SYK, SYNJ1, TAF10, TAF12, TAMM41, TLCD3B, TMC2, TMEFF2, TRIM24, TWF2, UVRAG, VDR, WDPCP, WNT2, ZBTB7B

Column: NIHMS1554664-supplement-Sup_DataSet_4.xlsx-GO_SCZ_AB-Unnamed_86
Genes (80): ABR, ADCY4, ANK2, BCL2L11, BET1, BOC, CAMK2D, CERS3, CLEC4D, CORO1A, CPSF3, DAAM2, DAD1, DTX3, EDEM2, ESPL1, FRMPD2, GALNT10, GM2A, GRAMD2B, HCN1, HPCA, HTRA3, IL23A, ITPR2, KCNC1, KIF24, KIF5A, LATS1, LDHA, LRAT, MAP4K1, MINDY1, MKKS, MMS22L, MOGAT2, MPRIP, MUC6, MYO1D, NAPEPLD, NAT16, NCK1, NOTCH1, NPHP1, NTRK3, PAICS, PANK4, PARK7, PBX3, PCDH15, PCDHGB3, PIEZO2, PON2, POU2AF1, PRKG1, PRKN, PTGIS, PTPN6, RAB1B, RAD23B, RAP1B, RAP1GAP2, RAP2A, RTN4, RUVBL1, SH3BGRL2, SH3GLB1, SIRT1, SKA2, STAC, STX1B, SUPT3H, SUZ12, SYBU, SYMPK, TAX1BP1, TBC1D2, TGFB1, TMUB1, YWHAB

Column: NIHMS1554664-supplement-Sup_DataSet_4.xlsx-GO_SCZ_AB-Unnamed_87
Genes (81): ADTRP, AHNAK, AJUBA, ARF6, ARHGEF2, BIN3, CACNA2D4, CAV1, CAV2, CD3E, CDC25C, CEP350, CHMP7, CHRM5, CRK, DCDC2, DDX10, DMPK, DRD2, EFNA5, EGFR, ENY2, EPHB1, ERBB2, FOXJ1, GABRA5, GALNT8, GINS4, GPAT4, GRIN1, HES7, HNF1A, JAK2, KCNIP4, KCNV1, LARGE2, LRP1, LRP8, MAP2K2, MAPK1, MARCHF2, MOB4, MYBPH, NAA50, NOD1, NSFL1C, PCDHGA4, PIK3R1, PPAT, PPP1R1B, PSMD12, PSMD9, PTBP3, PTF1A, PTPN2, PTPN6, PTPRS, RGS13, RNF34, RPL36, SAMD8, SDC4, SERPINB13, SETD1A, SETD5, SLC38A7, SLC3A2, SLC4A2, SNRPB, SOSTDC1, SPAG16, STAT3, TAF7, TBC1D14, USP53, VAX1, VPS28, WHAMM, WNT3A, XRCC6, ZNF385A

Column: NIHMS1554664-supplement-Sup_DataSet_4.xlsx-GO_SCZ_AB-Unnamed_88
Genes (80): ADCY4, AKAP5, AKR1C1, ANAPC5, ANKRD1, AP2M1, B4GALNT2, BMP2, BUD31, CACNB2, CALR, CAP1, CAV1, CCK, CCT8, CHP1, CKAP2, CLIP1, DCAF4, DDX28, DESI2, DNAH3, DRD2, DYRK1B, ELK3, ENTR1, FASLG, FGD3, FUT5, GATA2, GFRA3, GNAI1, GPS2, HBZ, ING5, KCNN1, KDR, KIRREL3, KIT, LAMP1, LEMD3, LRP5, MAPK14, MINDY3, MYO18A, MYO18B, MYO9B, NAA60, NMT2, NPAS2, NRG1, PCID2, PICK1, PPIP5K1, PPP1R15B, PRKAG2, PSAP, PSMB10, PTK2, RAB11FIP5, RAD23A, RAF1, RHBDD1, RNF40, RUFY2, SCUBE3, SCYL1, SLC22A2, SMARCB1, SNAP29, SNX32, STRN, TAGLN, TERF1, THEM4, TTN, VASN, VPS51, WNK2, WNT1

Column: NIHMS1554664-supplement-Sup_DataSet_4.xlsx-GO_SCZ_AB-Unnamed_89
Genes (79): ABCB8, ACOT11, ACSBG2, ADGRL3, ALDOA, ANK3, AP3B2, ATXN2L, B4GALT3, BMP4, BORA, CACNB2, CAPN5, CATSPER2, CIZ1, CLN3, CNOT2, COMMD1, CRTC1, DOCK4, DYNC1I1, EIF2AK4, EPHA2, FBXO7, FOS, FRZB, GLUL, GNA12, GNAQ, GRM7, GSX2, HIP1R, INPP5K, KDR, MAEA, MAP1B, MAP6D1, MAPK1, MAPT, MCFD2, MYBPC3, NCKIPSD, NEU4, PAK1, PGM2, PIEZO2, POMT1, PRKD2, PSMB11, PTGR1, PTPRB, PTX3, RAB3GAP1, RAB8B, RADIL, RANBP1, RBM25, RELA, RGMB, RHAG, RIN2, RPAIN, RPL27, RUVBL2, SERPINA3, SIN3A, SRF, SSU72, STX1A, TAF1L, TAF6, TBC1D32, TMF1, TNFAIP3, UGT1A6, USP45, VEGFC, WDR5, XDH

Column: NIHMS1554664-supplement-Sup_DataSet_4.xlsx-GO_SCZ_AB-Unnamed_90
Genes (79): ABL2, ADORA1, AP1B1, AP1G1, ARHGEF11, BPNT1, CA2, CATSPER2, CCT6B, CEP97, CHN1, DCLK1, DDX41, DEPDC5, DIXDC1, DLG4, DLG5, DNAH10, DNAH3, DNAI3, EME1, EPHB1, EZH2, FASN, FHOD3, FOXO3, GALNT15, GPAT4, GPC2, GPM6A, GPX1, HPN, IL17A, ING4, IST1, ITGA2, ITGB1, KCNC3, KIT, KLHL1, LALBA, MAST1, METTL8, MTERF4, NRBF2, ODF2, OSCAR, PHF2, PITPNA, PLN, PODXL, PTAFR, RELN, RGPD4, RIPK3, ROPN1L, SCNN1G, SDR16C5, SLC35C1, SMARCC1, SNX8, SOS1, SOX10, SOX9, ST6GALNAC6, STAMBP, TBC1D10A, TRA2B, TRAF3, TRIM28, TRPV1, TYRP1, UCK1, USP12, USP48, VEGFA, VTI1A, VWC2L, ZC3H12A

Column: NIHMS1554664-supplement-Sup_DataSet_4.xlsx-GO_SCZ_AB-Unnamed_91
Genes (78): ACSS2, AGAP3, AKAP6, ANK3, ARHGAP32, ASAP1, ATN1, CALM1, CDK5RAP2, CELF1, CLN8, CLVS1, CPAP, CSNK1G2, CYB5R3, DDX51, DLG4, DONSON, DSG4, DST, EFNA3, ESCO2, EWSR1, FLOT2, FMN1, FOXO1, FZD3, GATA4, GPER1, GRIN3B, GSK3A, GUCY2D, HEXA, HK2, HPS4, HRH1, JSRP1, KIF5B, LPGAT1, LYN, MGAT1, MGAT5B, MYO1C, NEFH, NEU3, NR1D2, NUP210, P2RY1, PAX8, PDHA2, PDIA3, PDLIM4, PEA15, PKD1L1, PLVAP, PPM1L, PRKCE, PRLR, PTGDS, PTP4A3, RFFL, SFRP4, SLC22A5, SLC3A2, SMAP1, SMU1, ST14, STMN3, SYK, TNFRSF10B, TPPP3, TRIM28, TTN, USP22, USP6, WASL, XBP1, ZUP1

Column: NIHMS1554664-supplement-Sup_DataSet_4.xlsx-GO_SCZ_AB-Unnamed_92
Genes (76): ADORA1, AJUBA, AP1B1, ARHGAP35, ARHGEF11, CALB1, CAMK1, CATSPER3, CDC23, COBL, CORO1B, CTSV, DCTN3, DLK1, DYNLT2B, EPHA4, EPHA5, FER, FHOD1, GFPT2, GLB1, GNAQ, GRID2, GRM3, HHEX, HNRNPK, HOMER1, HRG, IFI30, INSIG2, JMY, KIF26B, MAP3K10, MGAT2, MOGAT1, MYBPC3, MYO5B, NAA16, NANOG, NF1, OTULIN, PHYH, PIK3CG, PITPNB, PLPP3, PMVK, PPP4R2, PPT1, PROP1, PSMF1, PTPRA, PTTG2, RACGAP1, RAN, RBFOX2, SBF1, SCN11A, SLC8A1, SMAD2, SMAD3, SNAP25, SRF, SRSF6, STK39, TAB1, TEX101, TMED9, TNFSF10, TONSL, TRIM14, TUBG1, WHAMM, WIPF2, XRCC6, YKT6, ZIC1

Column: NIHMS1554664-supplement-Sup_DataSet_4.xlsx-GO_SCZ_AB-Unnamed_93
Genes (76): ACLY, AGAP3, AHNAK, ARHGAP32, ARL2, ARRB1, B3GALT2, BLM, BMP2, CAMK1D, CASP9, CCL25, CDS1, CDYL, CSNK1G2, DHX9, DIAPH1, DISP1, DNM1, EGFR, ELOVL7, ENAH, ERLIN1, FES, GFRA1, HCFC2, HIF1A, HNRNPU, HOMER1, HSP90AB1, IL6ST, INHBA, KALRN, KAT5, KIF15, KIT, KLHL21, LIMK1, LRWD1, LYN, MALT1, MBL2, MTOR, NCOA3, NUMA1, OPRD1, P4HB, PBX1, PDGFB, PFKFB3, PRKAR2A, PRKCD, PSMB2, PTPRM, RAMP1, RBX1, RIGI, ROCK2, SCN9A, SLC34A1, SMAD2, SNF8, SPRY2, STIMATE, TGFB1, TOM1, TUBA1A, TXNDC5, UBE2O, UCHL1, UGT3A2, VEGFA, WNT10B, WNT3A, YKT6, ZNF830

Column: NIHMS1554664-supplement-Sup_DataSet_4.xlsx-GO_SCZ_AB-Unnamed_94
Genes (75): ACBD5, ACSL6, ACTA2, ADGRB3, ANXA2, AQP2, ARSA, BECN1, CABYR, CAST, CCDC126, CDC25A, CHP1, CHRNA5, CRB1, DAND5, DBF4B, DBH, DBNL, DDI2, DDX42, DLGAP3, DNER, EIF2S1, EP300, EPHA1, GATA2, GUCY2D, HSPA9, INPP5K, INSR, IPO8, KCNMA1, KIF26B, KIF6, KLRC1, LMNA, MAP2K5, NAA20, NLGN1, NMT2, OTUD6B, PKD1L1, PPT1, PTPRS, RELA, RHO, RPS15A, SCN5A, SDF2, SGPP2, SGSM3, SIRT1, SIX1, SLC26A6, SLC37A4, SNRPD2, SPTBN2, SUFU, TBC1D13, TBC1D5, TCL1A, TDP2, TGFBR1, TUB, TXN, UBXN2B, UCHL1, UMPS, USP22, VDAC1, WDR19, WNT7A, ZBTB7B, ZFPM2

Column: NIHMS1554664-supplement-Sup_DataSet_4.xlsx-GO_SCZ_AB-Unnamed_95
Genes (74): ACR, ADORA1, AMPD3, ARHGEF2, ARID3B, ATXN1L, B2M, B3GALNT1, BMAL1, CCS, CHRNA10, CLASP2, COG6, COMMD1, CSF2RB, CSF3, CYP2C18, DDX47, DISC1, DOCK2, DUSP7, EPHB1, ERLIN2, F13A1, FLOT2, G0S2, GREM2, HMGB1, IFNA21, IL5, JAKMIP1, KCNAB3, KCNQ3, KIF27, KIT, LLGL1, LRP4, LRP5, MAK, MAP3K7, MAPKBP1, MESP2, MSL2, MYO1G, NLGN2, NRG1, OBSCN, OTOP1, PDGFRA, PDP1, PITX3, PPM1L, PSMC6, PSMD8, PTPDC1, RAB3A, RBKS, RFTN1, RGS8, RHOT1, STMND1, SYMPK, TACR1, TESK1, THBS1, TIPE3, TLR9, TOPBP1, TRAF6, TYRP1, USP16, VRK1, VSTM2A, WHAMM

Column: NIHMS1554664-supplement-Sup_DataSet_4.xlsx-GO_SCZ_AB-Unnamed_96
Genes (73): ALOX12, ANKFY1, AQP1, ASXL1, BAIAP2, BCL2L11, BCL6, BIN1, BLOC1S1, BMP4, BORCS5, CAMK1, CD36, CD55, CDS1, CFAP157, CHMP1B, CKAP5, CLYBL, COX7B2, DENND6A, DNAJC1, DYSF, EEF1A2, FBXL19, FLOT2, GAA, GGCX, GREM1, HACD1, HAUS2, HPS1, IGF2BP1, IGSF21, IL2RB, IQCF2, KCNAB3, KHK, KIF3A, LARGE1, LDHA, LRP8, MAML3, MAP7, MAPK8, METAP1, MYO1E, NEURL1, NTRK2, PBXIP1, PPARD, PPM1M, PRKCD, RAP1GAP2, RFNG, RGMA, RIPK1, RTEL1, RUVBL1, RUVBL2, SCN1B, SCUBE1, SENP2, SHANK3, SNRPB, SNW1, SORBS2, SYNGR1, TAOK3, TRAF2, TRIM37, TYSND1, WNT4

Column: NIHMS1554664-supplement-Sup_DataSet_4.xlsx-GO_SCZ_AB-Unnamed_97
Genes (69): ACSM1, ANXA4, ARAP1, ARHGAP1, ARHGEF4, ARRB1, ATP8A2, AXL, BOK, BTG2, CCT7, CD36, CDC25B, CDC34, CDK5RAP3, CLASP2, CNN3, CRIM1, CSGALNACT2, CTSG, CXADR, DAB2IP, DCANP1, DCTN3, DLK2, EPHA7, FMNL2, GABBR2, GRAP, GTF3C4, HIF1A, HIPK1, HNRNPR, IL1B, ITGA2, KCNS3, KIF7, KLHL10, LMTK2, MAP3K8, MIXL1, MSX1, MTPN, MYO18A, NEK3, NKX2-5, PLA2G6, PLEK, PPARGC1A, PPP3CA, PTEN, RANGAP1, RBP1, RER1, RFC4, RFK, RHO, RPL28, SEC23IP, SEM1, SGMS2, SUN1, TBC1D14, TMEM258, TRPC4, TUBGCP4, YES1, ZDHHC21, ZNF451

Column: NIHMS1554664-supplement-Sup_DataSet_4.xlsx-GO_SCZ_AB-Unnamed_98
Genes (69): ACSF2, ACTR2, ACVR1B, ARL3, ATP5MC2, ATP6V1D, B3GNT2, BCAR3, BMP8A, BPGM, CCDC42, CD70, CHRNB4, COBL, CPT1A, ELOVL7, EPHB2, FER, GARNL3, GBF1, GMNN, GNA14, GPS2, HOXC4, ID4, INO80, JOSD2, JUN, KAT2B, KCNK7, KIF15, KIF5B, KRAS, MAP1A, MAPK10, MAPT, MBOAT7, MDFIC, MED13, MIB2, NFE2L2, NUPR1, OTOP1, PCSK9, PDX1, PHETA2, PPP1R36, PPP1R9A, PPP1R9B, PSMC1, RACGAP1, RALY, RANBP1, REEP3, RIPK1, RUVBL1, RYR1, SERPINA1, SLBP, SOS2, SPRY2, STK36, TGFA, TIFAB, TMC1, TMEM165, TRIB3, TTN, WASHC4
